Paper: PMC7297182
Gene lists read by software from the paper's tables and supplementary files (Rummagene). Names were converted to human gene symbols, whatever the organism studied; row order is not kept.

Column: main.nxml--Gene_name
Caption: All reactions were run in triplicate. The probe and primer sets are listed in **Table 3**  The primers used for m6A real-time PCR analysisCDC42CTTNMYHNRASYBX3CDK4CDKN1AGADD45BLOC100737977MDM2PMAIP1RRM2ATF2DAXXDUSP6HSP70DUSP10MAP2K5MAPK8IP3MAP3K4MYCPAKRACSIX4SRFTAB2TGFB3TOK2
Genes (6): METTL3, FTO, YTHDF1, METTL14, YTHDF3, YTHDF2

Column: main.nxml--Gene_Name
Genes (25): MUTYH, DUSP6, TAB2, GADD45B, NRAS, ATF2, AKT1, CDC42, MAP2K5, HSPA1A, RRM2, DUSP10, TGFB3, MAP3K4, PMAIP1, DAXX, CDK4, MAPK8IP3, MDM2, CDKN1A, YBX3, SIX4, SRF, CTTN, MYC
